Paper: PMC11592620
Gene lists read by software from the paper's tables and supplementary files (Rummagene). Names were converted to human gene symbols, whatever the organism studied; row order is not kept.

Column: diagnostics-14-02563.nxml-Table_3-Gene
Genes (15): SLC35F2, BAK1, PTPN14, HYAL3, ZNF85, RGS2, PEPD, PPP2R3A, UGGT2, LPIN1, ARSL, ECHDC3, GNLY, ZNF160, SYTL4
